Paper: PMC6443021
Gene lists read by software from the paper's tables and supplementary files (Rummagene). Names were converted to human gene symbols, whatever the organism studied; row order is not kept.

Column: dyy259_supplementary_material.docx-3-Unnamed_1; dyy259_supplementary_material.docx-4-Adolescents_DNA_methylation_1; dyy259_supplementary_material.docx-8-Closest_gene; dyy259.nxml--Unnamed_1
Caption: the data and sample collection and analyses of DNA methylation can be found in **Supplementary Methods S1**  Click here for additional data file
Genes (14): CAMK2A, DRC8, EFS, HOXA5, HOXA6, LBR, LRATD1, MAD1L1, NAGA, SLC1A3, SPRY1, STARD13, SULF1, THAP4

Column: dyy259.nxml--Closest_gene
Caption: 20 CpG sites was significantly differentially methylated in either cord blood or childhood biosamples (**Table 3**)  Results from the ARIES analyses of maternal education and DNA methylation at 15 years, at 7 years and at birth, for the 20 probes identified as associated with maternal education by EWAS at 15 yearsGeneEFSNAGACAMK2A–SULF1EFCAB2FAM84ASTARD13THAP4HOXA6SLC1A3LBRSPRY1HOXA5MAD1L1
Genes (16): CAMK2A, DRC8, EFS, GLB1L2, HOXA5, HOXA6, LBR, LRATD1, MAD1L1, NAGA, RPUSD1, SLC1A3, SPRY1, STARD13, SULF1, THAP4
